Paper: PMC5666728
Gene lists read by software from the paper's tables and supplementary files (Rummagene). Names were converted to human gene symbols, whatever the organism studied; row order is not kept.

Column: ijms-18-02046.nxml--Gene
Caption: UC patients, the murine PAC model and the murine enteroid system and presented in **Table 2**  Comparison of transcripts across model systemsMean (SD)GHRPRLRTNF-αIL-1βIL-6SOCS1SOCS2SOCS3IGF-1IGF1RGH1GH2
Genes (9): GH1 GH2 GHR IGF1R IL6 PRLR SOCS1 SOCS2 SOCS3
